Gene lists read by software from the paper's tables and supplementary files (Rummagene). Names were converted to human gene symbols, whatever the organism studied; row order is not kept.

Genes (18): AGPAT3, ATOX1, BAX, CREB5, DUSP22, EFTUD2, FANCA, GLIS3, GNL3, LMF1, NEK11, PLCL2, RNF10, RPL39, RPS9, STARD9, TNC, ZC3HC1
Column: Table_1.docx-3-Supplementary_Table_4_Top_10_up_expressed_circRNAs_among_NBT_LGG_and_HGG_7
Caption: from patients without glioma who were required for intracranial decompression surgery for other reasons (**Supplementary Table 1**)  Click here for additional data file

Paper: PMC8446459
